Paper: PMC6372619 (part 5 of 5)
Source: Rummagene, which extracts columns of genes from supplementary tables. Genes are given as human symbols even where the study used another organism, and not in the table's order.

Column: 41598_2019_38528_MOESM3_ESM.xlsx-Gene_list_forGO-P5V
Caption: Supplementary Dataset For Figure 3
Genes (163): ACAT2 ALG5 APOBEC3B AURKA AURKB BARD1 BIRC5 BLM BRCA2 BUB1B CCNA2 CCNB1 CCNB2 CCNE1 CDC25A CDC45 CDC6 CDC7 CDCA3 CDCA5 CDCA7 CDCA7L CDKN3 CENPA CENPK CENPU CEP55 CHAF1B CHEK1 CLN8 CYP3A7 DCLRE1B DDB2 DIAPH3 DLGAP5 DNA2 DSCC1 DSN1 DTL DTYMK E2F8 ESPL1 EXO1 EXOSC8 FANCI FBXO5 FOXM1 GINS1 GINS2 GLO1 GMNN H2BC21 HABP4 HAT1 HELLS HJURP HMGB2 HMMR IDH1 IDI1 ITGB3BP KIF15 KIF23 KIF2C KIF4A LIG1 LSM3 MAD2L1 MASTL MCM10 MCM3 MCM4 MCM6 MCM7 MELK MESD MKI67 MLH1 MND1 MRPL17 MT1G MT1X MTFP1 MTFR2 MTHFD1 NCAPD3 NCAPG NCAPG2 NCAPH NDC80 NEIL3 NEMP1 NETO2 NIF3L1 NSD2 NSMCE4A NUDT15 NUP93 NUSAP1 OIP5 ORC3 PALB2 PBK PCLAF PCNA PIMREG POLA1 POLA2 POLE2 POLQ PRC1 PSIP1 PSMF1 RACGAP1 RAD51AP1 RAD54B RFC4 RFC5 RNASEH2A RPA3 RRM1 RRM2 RSL1D1 SACK1D SFXN2 SLBP SMC2 SPAG5 SPC25 SPDL1 SQSTM1 SRSF2 SRSF7 STIL STMN1 TAOK3 TCF19 TF TFDP1 TK1 TMEM106C TMEM167B TMEM97 TOP2A TOPBP1 TPX2 TRIP13 TUBA1B TUBB TUBB4B TUBG1 TYMS UBAP1 UBE2C UBE2T USP1 VRK1 WDSUB1 WSB2 XRCC5 ZNF274 ZWILCH ZWINT

Column: 41598_2019_38528_MOESM3_ESM.xlsx-Gene_list_forGO-P6V
Caption: Supplementary Dataset For Figure 3
Genes (158): ABCA12 ADAMTS17 ADGRF5 AFG2B AHSA1 AKR1B10 ALDOA ALYREF APOC3 APOC4 APOH ATP8B2 AXL BCL10 BCL2L13 CABP7 CACNB2 CARMIL1 CASQ2 CCL5 CCNI CCNY CCR7 CDCA7L CDK13 CES2 CMTM4 CNTNAP2 CRAMP1 CXXC5 CYP11A1 DBI DCAKD DEFB127 DHX33 DLK1 EARS2 EGR4 EIF5A EPB41 ERAP1 EXOSC6 EXOSC8 EXPH5 EXT1 FAIM2 FAM181B FARP1 FBXO4 FCGR3B FCRL2 FGG FOXD2 FOXO3 GAD1 GATAD1 GK2 GKN1 GLIPR1 GLRX3 GLUD1 GLYATL1 GOLPH3L GTPBP3 H4C3 HES2 HR HTN3 HTR2A IDH1 IFI6 IRF8 IRGC KCNA2 KCNAB3 LAP3 LMF1 LNX1 LRP2 LRRC15 LRRC47 LUM LYZ MAD2L1BP MAK MAN2A1 MAP2K2 MCAT MED18 MFAP3L MGST1 MLLT11 MOBP MOV10 MRAP MRPS35 MT1G NCR1 NDUFS1 NKPD1 NRCAM NT5DC4 OR1I1 OR8D1 ORM1 OSTC PABPC5 PABPN1 PAH PARD6G PCYOX1 PDE6C PF4 PLA2G15 PLCE1 PMPCB POLR1C PRKAG3 PSMD7 PTBP1 PTPRU QPCTL RADIL RANBP9 RBMS1 RETNLB RNF186 RPN1 RWDD1 SACK1C SCD SERPINB2 SIRT3 SLC6A5 SOX10 ST14 STT3A SYCP3 TAF6L TF TFB2M TGFBR3 TGM5 TMBIM6 TMEM126B TMEM41A TSGA13 TSHZ2 UGP2 VEGFC VPS35 WDR53 XAB2 YTHDF2 ZFP36L2 ZNF626 ZNF672 ZNF750

Column: 41598_2019_38528_MOESM3_ESM.xlsx-Gene_list_forGO-P7V
Caption: Supplementary Dataset For Figure 3
Genes (149): ACKR5 AGT ALPK1 ANKRD49 AP3S2 APOLD1 ARHGAP23 ARL4C ART1 BCO2 C5AR2 CA3 CAPZA3 CCDC3 CCDC34 CCL23 CD44 CEP55 CHL1 CLDN18 CLEC4C CLEC4D CLSPN COL4A1 CPXM2 CRB1 CRNN CRYBA4 CSMD1 CTLA4 DCTN5 DDX60 DNAH7 DOK2 DRD4 EFCAB6 ELP1 ERMN FAM124A FAM124B FGF1 FGF17 G0S2 GAD1 GAL3ST4 GARIN6 GARNL3 GPM6B GPR137C GRIK1 GRIN1 GRIN3A GTSF1L GUCA1B GUCY1B1 GYG1 GZMB H1-5 HAPLN1 HECW1 HERC5 HLA-G HMHB1 HSD11B1 HUS1B IDO2 IPPK IRAK1 IRX4 KCNE2 KCNH7 KCNK7 KHDC1 KIFC3 KRT2 KRT72 KRT86 LAPTM4A LCN8 LGALS14 LPAR2 MAP3K10 MLLT11 MOBP MRO MT1F MUC1 NCR3 NGRN NRN1 OR10H2 PAK6 PBX1 PCDHB9 PCDHGC5 PDC PECAM1 PLA2G2E PNLIPRP3 PNMA2 PNMA6A PPP2R3A PRM1 PROM2 PRR16 PSEN2 PTH2R RAB6B RAD51D RENBP RGMA RIPK3 RPRM RRAGD SCN5A SCNN1G SCRG1 SEMA6A SETBP1 SFRP4 SLC17A6 SLC17A8 SLC27A6 SLC35B4 SLC4A3 SLCO1B1 SNAI1 SPIC SYT6 TEK TIGD4 TNFRSF13B TNFRSF8 TPO TRIM7 TSLP TSSK2 UCP3 USH1G WDTC1 WIF1 ZBED2 ZC3H12B ZDHHC22 ZEB2 ZFR2 ZNF283 ZNF300 ZNF502

Column: 41598_2019_38528_MOESM3_ESM.xlsx-Gene_list_forGO-P8V
Caption: Supplementary Dataset For Figure 3
Genes (164): ABCA7 ACAT2 ADM ADORA2B ADSS1 AFP AGPAT3 AHSG AKAP12 ALDOA ALDOC ANGPTL4 ANKRD37 ANXA2 APOL1 APOM AQP3 ARHGAP45 BHLHE40 BNIP3 BNIP3L CCL20 CCL5 CCR6 CD19 CDCA7L CDH2 CHST15 CKB CKMT2 CP CPN1 CRKL CSRNP1 CSTB CXCL8 CYP3A7 DDIT4 DDX60 DOCK6 DQX1 DSE DSP EDN1 EFNA1 ELP1 ENO2 ENPP2 EPO FABP1 FAM13A FAM162A FAM3B FDPS FGG GBE1 GLIPR1 GPRASP2 GPX2 GYS1 HABP4 HAL HERC5 HEY1 HILPDA HK2 HOXA3 IFIT2 IGFBP1 IGFBP7 ITGB2 ITIH5 KANK1 KCNJ10 KLF6 LEAP2 LGALS3 LPCAT1 LPCAT2 LRRC8D MAP2K1 MRAP2 MRPL17 MT1F MT1G MT1X MTFP1 NAT10 NDRG1 NEDD9 NEK6 NFIL3 NINJ2 OPN3 P4HA2 PAQR9 PARVA PCOLCE2 PDGFB PDK1 PDLIM2 PFKFB3 PFKFB4 PGK1 PGM1 PIAS2 PKIB PLAC8 PLIN2 PLOD1 PLOD2 PNLIPRP2 POFUT4 POLR2H PPIC PPME1 PPP1R3C PTRH2 RAB20 RAB42 RALGPS1 RHOBTB1 RHOF RIMKLA RIT1 RNASET2 RNF183 S100A10 SCD SEMA4B SERPINB2 SLC16A6 SLC20A1 SLC28A1 SLC2A3 SLC30A10 SLC31A2 SLC6A8 SMIM3 SMTNL2 SPAG4 SPARC SPATA18 SQOR SULF2 TAOK3 TET1 TF TFF1 TLE1 TMCC1 TMEM141 TMEM45B TMPRSS2 TPI1 TRAPPC4 TREML4 TSPYL4 TUBB1 VCAN WDR45B WDR54 WSB1 YEATS2

Column: 41598_2019_38528_MOESM3_ESM.xlsx-Gene_list_forGO-P9V
Caption: Supplementary Dataset For Figure 3
Genes (161): ABCC1 ACTG1 ADNP AMMECR1L ANP32B ANPEP ARF4 ARHGAP17 ATXN2 AZIN1 BAG3 C1QBP CAPN15 CBFA2T2 CCNI CDCA7 CHST12 CLN8 CLSTN1 CLTC CMTM7 COBL CPNE1 CREB3L2 CREBBP CRTC3 CSNK2B CUTA CXCL16 DAP DIP2C DLG5 DSP EIF1 EIF1B EIF4A3 EMC1 EXT1 FAM20B FARP1 FARS2 FOXA1 FOXK1 FOXM1 FTH1 FUCA2 FXN GATD1 GNS GOSR1 GSE1 GTF3C2 HABP4 HACD1 HHAT HNRNPM HSPA1A IFITM2 IP6K2 ITM2B KRCC1 KRTCAP2 LAMA5 LRRC47 LTBP3 MAGED1 MANF MAPK1IP1L MARCKSL1 MBD1 MBD6 MDH2 MED24 MGAT4B MT1F MT1G MT1X MT2A MTCH1 MYO5C NDE1 NELFCD NFKB1 NID1 NOLC1 NSD2 NUDT19 NUFIP1 NXF1 PABPC4 PAM PARP2 PCBP2 PDLIM3 PHF10 PIEZO1 PLAGL2 PLEKHH1 PMPCB POLR2D PRCC PRDX2 PRDX6 PSMB2 PSMF1 PTGES3 QDPR RAD23A RAPH1 REEP4 RERE RNASEK RNF10 RNF114 RNPS1 RRAGC RRM2 S100A10 SACK1D SAP130 SCAF8 SEC13 SEC16A SF3A1 SHROOM2 SIDT2 SIN3A SLC20A1 SLC2A1 SMNDC1 SNRPA SP110 SP2 SRM SRP68 SRRM1 SRSF2 STK24 TAF4 TAPBP TF TFDP1 TLE1 TMEM184B TMSB10 TNS3 TOX3 TRRAP TSHZ1 TTC28 TUBG1 USP22 VWCE WHAMM YLPM1 YTHDF1 ZCCHC14 ZMIZ1 ZNF213 ZNF317 ZXDC

Column: 41598_2019_38528_MOESM3_ESM.xlsx-Gene_list_forGO-P10V
Caption: Supplementary Dataset For Figure 3
Genes (161): ABCB1 ABCC3 ABHD2 ACOX2 ACVR1 ADA AKR1B10 AKR1C1 AKR1C2 ALDH1A1 ALG5 AMOTL2 AQP3 ARIH2 BCAR3 BCAT1 BHMT2 BIN1 C1S C5AR1 CARS1 CCNB2 CCPG1 CD14 CEBPG CHST9 CKMT2 CLN8 CLPTM1L CPLX2 CPNE2 CPT1A CSTA CYB5A CYP1A1 CYP2S1 CYP4F11 DAPK1 DCDC2 DDB2 DDX47 DLG3 DLGAP5 DNAJB9 EDEM1 EEF1A1 EIF2AK4 FAM3B FEZ2 FICD GCKR GCLC GCLM GLDC GNPAT H2AC8 H2BC9 H3-3B H3C3 HACD1 HADH HGD HKDC1 HM13 HYOU1 IDH1 IFRD1 IL6R KCTD15 KEAP1 KIF20A LANCL2 LEPROTL1 MANF MAP4K2 MAPK13 MESD METRNL MGST1 MRPL34 MT1X MTHFD1L NAALAD2 NABP1 NETO2 NINJ2 NOL11 NPM1 NQO1 ODC1 OLFML1 OSGIN1 OSTC PAH PAPSS1 PCSK9 PDLIM3 PFKP PIR PKDCC PLPP5 PPIA PRC1 PTGR1 PTPN3 PTRH2 RFLNB RGS10 RGS3 RNASEH1 RNF145 S100P SAA4 SEMA4B SETDB1 SGK2 SLC16A10 SLC1A4 SLC20A1 SLC38A1 SLC38A6 SLC3A2 SLC44A2 SLC51B SLC5A11 SLC7A11 SLC9D1 SNRNP48 SORBS2 SPP1 SQOR SQSTM1 SRP19 SRPRB SRXN1 SSR2 SULT1A1 SULT1A2 SVBP TALDO1 TF TMEM216 TMT1A TNFRSF19 TRAM1 TSPAN14 TUBB6 TXN TXNRD1 USP35 VIL1 WARS2 XPA XPOT YARS1 ZCCHC24 ZNF274 ZNF385B ZNF614 ZNF615 ZNF875

Column: 41598_2019_38528_MOESM3_ESM.xlsx-Gene_list_forGO-P11V
Caption: Supplementary Dataset For Figure 3
Genes (171): ACADSB ACBD3 ACLY ACYP2 AHCTF1 AHSA1 ALCAM ARHGAP18 ARHGAP29 ARHGAP5 ARHGEF12 ARIH2 ARL5A BEX1 BIRC2 BIRC6 BLOC1S6 BMS1 BOD1L1 C2CD5 C5 CCL5 CD2AP CDCA7L CENPF CEP350 CHCHD3 CKAP5 CLOCK COG6 COL2A1 COPB1 CPSF3 CPVL CRNKL1 CRYBG3 CWC22 DBI DDX1 DDX46 DDX60 DEK DENND4C DICER1 DIS3 DLGAP5 DMXL1 DNTTIP2 DOP1A DSP DST ECT2 EEF1A1 EPRS1 ETF1 FAM91A1 FKBP14 FKTN GCC2 GGNBP2 GNPAT GPBP1 HABP4 HACD1 HADH HERC5 HHAT HIF1A HOMER1 HS2ST1 ICE1 IFI27 IFIT2 IFT80 IQGAP2 KAT6A KLHL28 LCOR LIN28B LNPK LRPPRC LYRM7 LYSMD3 MAN2A1 MAPK6 MARCKSL1 MFAP1 MIOS MRPL9 MX1 NFE2L2 NOL11 NPM1 NUDT6 OASL OSBPL8 PAM PCSK9 PDLIM3 PKDCC PLAAT4 PLOD2 PMS1 PNN PPAT PSMB8 PTAR1 PUM3 RABGGTB RALGAPA1 RBM39 RNF141 RO60 RPA3 RPS6KA3 RSAD2 S100A10 SACM1L SCD SLC30A9 SLC35A3 SLC40A1 SLC4A1AP SLK SNRNP48 SRBD1 SRP54 SRSF7 TBCK TCF12 TF TMEM167B TMEM220 TMEM39B TNPO1 TOGARAM1 TOP2A TOP2B TRAK2 TRIM24 TRIP11 TSPAN7 TTC27 TTC3 TUT7 UBA3 UBE4A UBLCP1 USP15 USP37 USP48 USP8 UTP14C VIRMA VPS35 VPS4B WDR3 XPO1 YME1L1 ZBED5 ZBTB33 ZFYVE16 ZNF148 ZNF182 ZNF638 ZNF664 ZNF766 ZNF816 ZRANB2 ZSWIM7 ZZZ3

Column: 41598_2019_38528_MOESM3_ESM.xlsx-Gene_list_forGO-P12V
Caption: Supplementary Dataset For Figure 3
Genes (160): ACAT2 ACTB AGT AHSA1 ALDOA ALG5 ANXA2 ARAP1 ATG16L1 BAD C4BPB CAPN15 CCDC125 CCL15 CEP63 CHMP2A CHMP7 CKAP5 COG7 COX15 CPNE1 CTDP1 CYBA CYFIP1 DAGLB DBI DENND5A DHX16 DHX37 DNAJC3 DUS3L EAPP EIF5A ENTPD6 EPHA2 FARSA FBXL15 FBXW9 FDPS FLII GCN1 GFOD2 GLT8D1 GNB1L GNGT1 GNPDA1 GPS1 GRAMD1A GTF3C1 HACD1 HDDC2 HINFP HNF1A HYAL2 IDI1 IK ING2 INO80 INTS10 INTS11 KARS1 KEAP1 KRCC1 LAP3 MAN1B1 MCAT MCRS1 MDP1 MIF MIGA2 MORC2 MRPL14 MRPL41 MRPS2 MRPS9 MTFMT MTG1 MYC NAT10 NCAPD3 NDUFA1 NELFA NELFCD NFU1 NKAP NLE1 NOC2L NOL6 NOTUM NSUN5 NUDT2 NUDT6 NUDT7 PANK3 PANK4 PDCD11 PDE6C PDHA1 PES1 PIGT PITPNM1 PNKP POLR3GL POR PPFIA3 PPIL3 PPP1CA PRKAB1 PRMT7 PSMB7 PSMD7 PTBP1 RAB27A RBM19 RPL14 RUVBL2 S100A10 SEC11C SEMA4C SERPINB1 SGCE SLC15A4 SLC25A20 SNRPB SQSTM1 SRPRB STK11 SUB1 TAF6L TAOK3 TF TIGD2 TIMM44 TMBIM4 TMEM14C TMEM218 TMEM42 TMT1A TPD52L2 TRAF4 TRAP1 TRAPPC4 TSPAN31 TUBGCP6 UBAP1 UBTF VAMP8 VARS2 WASHC3 WDR1 WDR24 WDR45B XPO5 ZFP36L2 ZFP62 ZFP90 ZNF74 ZNF777 ZNHIT2 ZSWIM7

Column: 41598_2019_38528_MOESM3_ESM.xlsx-Gene_list_forGO-P13V
Caption: Supplementary Dataset For Figure 3
Genes (168): ACAA2 ACADSB ACOX2 ADH6 AGT ALCAM ALDH7A1 AMDHD1 AMT ANG ANXA9 APOC2 APOC3 APOM AQP11 ARL5A ASPSCR1 AVEN BEX1 BEX3 C4BPB C5 CCN2 CD302 CDCA7 CDCA7L CDKN2B CEACAM1 CEMIP CENPV CFB CGNL1 CHD1L COLGALT2 CPB2 CSKMT CTSH CYB5A CYP3A7 DAP DBI DDC DGAT2 DHX33 DOK6 DPYSL2 ECH1 EPHX2 ERBB3 FAM3B FARP1 FARS2 FGA FGG FREM1 GDPD5 GLRX5 GLT8D1 GLUD1 GMDS GNPAT GPC1 GRHPR GULP1 HABP4 HADH HLF HP HSD17B4 HSPA6 IDH1 IFI35 IFIH1 IGDCC3 IL11 IMPA2 KLHDC2 KLHL14 KYNU LEPROTL1 LOXL4 LPAR6 LRRC1 MAGED1 MAL2 MAP4K4 MATN3 MBD1 MCM3 METRNL MPC1 MXD1 MYLK MYO5C NCF2 NIPSNAP2 NR0B2 ORM1 ORM2 PAH PAQR9 PCCB PDE6C PDGFRL PDHA1 PGM1 PHB1 PIP5K1B PLEKHB1 PLLP PON3 PPARGC1A PRODH2 PRPSAP1 PSMB9 PSPH PTHLH QPRT RHBDD1 RNASE4 RNF25 RPA3 RPS6KA3 S100A10 SEC11C SELENOP SEMA6A SERPINA3 SERPINA5 SERPINA6 SERPINA7 SERPINB2 SERPINF1 SERPINF2 SERTAD1 SFXN2 SGK1 SLC13A5 SLC25A33 SLC2A1 SLC2A2 SLC47A1 SLC6A6 SORBS2 SP5 STK39 SUCLG1 SULT2A1 TBCB TCEA3 TESC TF TFB1M TGFBR3 TMT1A TNFAIP3 TNFRSF10D TNFRSF19 TNFSF10 TNS3 TOX3 TRAP1 TTR TUSC3 VIL1 VSNL1 XBP1 ZCCHC24

Column: 41598_2019_38528_MOESM3_ESM.xlsx-Gene_list_forGO-P14V
Caption: Supplementary Dataset For Figure 3
Genes (133): ABI3 ACP4 ACTL7A AMOT APBA2 ATN1 ATP10B AVPR1B CA1 CACNG6 CAPN13 CD1C CD4 CEACAM4 CHRNA2 CLDN16 CLXN CNR2 CNTFR CPZ CSH2 CYP2A6 DEFB118 DERL3 DIP2C DMBT1 DOK3 DRC4 DRD2 DYSF EML5 EXOC3L2 FGD2 FGF6 FGR FNDC7 GAD2 GALNT17 GALR3 GATA1 GDPD2 GPRASP2 GRHL3 GRM2 GSK3A GTSF1L HAPLN3 HAPLN4 HHAT HHLA1 HIPK4 HNF1B HOXB5 HOXD9 HRH3 HVCN1 ICOSLG KCNK16 KDM4D KRTAP17-1 LDOC1 LMAN1L LRRC43 LRRC52 LUZP4 MAGEB6 MAP1LC3A MAP3K10 MAP4K2 MAPK10 MID2 MLPH MUC2 MYL3 MYO15B NCKAP1L NCR1 NHERF2 NHERF4 NR1D1 OR1J2 OVGP1 PAQR6 PDE6C PLIN5 PNCK PRDM12 PROKR2 PRPH PRSS55 PTGIR PTH2 RDM1 RHOD RNF212 RTL6 S100A10 SCUBE3 SDCCAG8 SEC14L3 SEMA5B SH3GL3 SLA SLC22A14 SLC23A3 SLC30A3 SLC34A3 SLC43A3 SLC5A5 SOHLH1 SPRR4 SRCIN1 STAC2 SYCN TGM5 TMEM121B TMPRSS11D TMPRSS5 TNFRSF13C TPSAB1 TRIM67 UGT2A3 UTS2R VIPR1 WFDC12 WFIKKN1 YIPF2 ZFP69 ZNF182 ZNF3 ZNF513 ZNF565 ZRSR2

Column: 41598_2019_38528_MOESM3_ESM.xlsx-Gene_list_forGO-P15V
Caption: Supplementary Dataset For Figure 3
Genes (148): ACYP1 ANKRD49 ARF4 ARPP19 ATF7IP ATP2A2 ATP6V1G1 AURKA BCL2L13 BLCAP BRAP C1GALT1C1 C5AR1 CARF CCT6B CHCHD7 CKS2 COA4 COX19 COX20 CPB2 CREB3L4 CXCL2 EAPP EIF1 ELL2 EPM2AIP1 ERCC6 ETFRF1 FANCL FASTKD5 FBXL20 FBXO34 FRK GPATCH2 GPNMB H2AX HABP4 HIGD1A HILPDA HMGN4 HNRNPAB HNRNPH2 HNRNPH3 HSPA6 IER3IP1 ING3 INO80 KHDC4 KIAA1586 KLHL23 KLHL9 KRCC1 KTI12 LAMTOR5 LEPROTL1 LGSN LLPH LPAR6 LPXN LUC7L3 LYRM2 LYRM7 MAGEF1 MARCKSL1 MOAP1 MRPL34 MRPL35 MRPL36 MRPL50 MRPS14 NDUFB3 NFKB1 NOP10 NR6A1 ORMDL1 PGRMC2 PHOSPHO2 PJA1 PLPP6 PNMA1 PNN PTRH2 RALGAPA1 RBM12 RBX1 RHBDD1 RND1 RRAGA SAMD4A SDCCAG8 SEPHS2 SERPINB9 SFMBT1 SLC25A38 SLC44A2 SLC67A2 SMARCE1 SPIN4 SREK1IP1 SRSF2 SRSF6 SRSF7 SS18L2 TAF7 TCEAL4 TCEAL9 TCP11L1 TIMCC TIMM10B TMCC1 TMEM167B TMEM169 TMEM203 TMEM60 TMEM69 TMEM80 TOMM5 TRIAP1 TRIM44 TRMT10C TRMT61B TSPYL1 TSPYL4 TTC32 TUBB4B TUFT1 TUG1 UBE2N UBFD1 UBQLN2 YTHDF1 ZBED5 ZBTB33 ZBTB37 ZFP62 ZFYVE26 ZNF2 ZNF20 ZNF207 ZNF391 ZNF512 ZNF552 ZNF557 ZNF564 ZNF664 ZNF7 ZNF821

Column: 41598_2019_38528_MOESM3_ESM.xlsx-Gene_list_forGO-P16V
Caption: Supplementary Dataset For Figure 3
Genes (163): ABCA12 ACTA2 ADK AMOTL2 ANKRA2 ANO10 APLP1 ASTN2 AVEN BABAM2 BBS9 BCAT1 BLOC1S2 BTG2 CABYR CADPS2 CATSPERD CD14 CD3D CDKN1A CEL CEP63 CEP76 CLN8 CLTRN CLYBL CMBL COBL COMMD1 CPB2 CSTA CYGB CYP3A7 CYP4F2 DDB2 DIAPH2 DIP2C DNAJC1 DNAJC15 DOK6 DPYSL4 DQX1 DRAM1 DSC3 DTD1 DUSP14 DYM EIF2AK4 EPHA2 EXOC4 EXOSC8 FADS3 FARP1 FARS2 FDXR FOCAD FRMD3 FTO FXYD2 GLS2 GPHN GPR87 GRHL3 HABP4 HDAC4 HSD17B3 HSPA5 IMMP2L IMPA2 IP6K3 ISCU LARGE1 LCE1B LIF LRBA MAP4K2 MAST4 MESD MID1 MR1 MSRA MT1G MT1X MTHFD1L MYLK MYO1D MYO5B NAT8 NECTIN4 NEURL2 NLRX1 NMB NME7 NOTUM OTP PCCA PDE4C PDE6C PHLDA3 PIDD1 PIP5K1B PKIG PLK2 PLK3 PLTP PNLIPRP2 POLH PPM1D PRKAB1 PTPRM RRAD S100A10 S1PR3 SCAPER SCD SCFD2 SEPHS2 SERPINA7 SERTAD1 SESN1 SGK2 SHANK2 SLC25A45 SLC39A11 SLC40A1 SLC52A1 SMYD3 SNX29 SORBS2 SPATA18 STOM STX8 SUPT3H SUSD6 SYTL1 TAP1 TBC1D5 TCEAL7 TCP11L1 TGM5 TLN2 TMEM117 TMEM80 TNFRSF10A TP53I3 TP53INP1 TRAF4 TREM2 TRIM22 TRIM35 TRIM38 TTC27 TTC28 TUBB6 TYRP1 VTI1A WWOX ZMAT3 ZNF274 ZNF337 ZNF561 ZNF79 ZSCAN4

Column: 41598_2019_38528_MOESM3_ESM.xlsx-Gene_list_forGO-P17V
Caption: Supplementary Dataset For Figure 3
Genes (165): ABCC6 ABHD16A ABI2 ACBD6 ACTA1 ACTB ACYP1 AFP AGT AHSA1 AHSG ALDH1A1 ALDH8A1 ALPK2 ANTXR2 ANXA3 ANXA4 ANXA9 APOH APOM AQP3 ATOH8 ATP6AP2 C20orf204 CAPG CASP1 CASP4 CAT CD55 CHST9 CLDN1 COBL COL16A1 COMP CPLX1 CRTC3 CRYAA CYP3A7 DIO1 DLK1 DTNA DUSP6 ELOVL7 ENO3 EPB41L1 ERP27 FABP1 FAM107B FAM234B FBXO33 FGG FGL1 FOXQ1 FREM1 FSCN1 FSTL3 GCLC GDE1 GGCX GLIPR1 GLUD1 GPAM GPX8 GSTA1 HABP4 HACD1 HAMP HEXB HKDC1 HOXD1 HPRT1 HPX HSD17B2 ID2 IGFBP7 IL18 INHBE INPP5F KCTD15 KNG1 KRT19 KRT23 KRTAP3-1 LAPTM4B LEAP2 LIPC LRIG1 MANBA MFSD11 MGST3 MPP1 MYEOV MYL9 MYO1D NR1H4 NUPR1 OLFML3 ORM1 ORM2 ORMDL1 OSBPL10 PAH PALMD PAQR8 PDE6C PDLIM1 PFKP PGC PIGF PIK3AP1 PKDCC PRCP PTPRN2 RAB11FIP4 RASSF4 RFLNB RHOBTB1 RHOU RMDN3 RNF130 S100A10 S100A4 SAP30L SEPHS2 SERPINB1 SFMBT1 SH3PXD2B SLC16A10 SLC23A1 SLC2A1 SLC2A3 SLC30A10 SLC35D2 SLC51B SLC5A9 SMAD7 SQSTM1 SRD5A1 SRXN1 STRIP1 SULT1E1 SUSD6 TAGLN TCTN3 TF TFPI TGFBI TGM5 TIGD2 TLE1 TMEM200A TNFRSF19 TNNC1 TOR1B TPM4 TSHZ1 TSPAN7 TTC39C TTR VAV3 VCAN VIL1 ZBTB8A ZKSCAN2 ZNF385B

Column: 41598_2019_38528_MOESM3_ESM.xlsx-Gene_list_forGO-P18V
Caption: Supplementary Dataset For Figure 3
Genes (160): ACAA2 ACAT1 ACOX2 ACTA1 ACTB AFP AGMAT AHRR AKNA AKR1B10 ANK2 ANP32E APOH APOLD1 AQP3 ARSB ATP5MC1 AURKA BAG1 BEND6 BEX2 BHMT2 BIRC5 BNIP3 BTN3A2 BZW2 C1S C5AR1 CCNB2 CDCA7L CFDP1 CFI CIRBP CKMT2 CMTM7 CNNM4 COCH COQ2 CPB2 CRY1 CSTA DBI DDX47 DEF8 DNAJC1 ECI2 EDF1 EFNB2 EGR4 EHD4 ELP1 FABP1 FAM162A FAM3B FUCA2 GAREM1 GAS2 GLDC GNAL GNPAT GPNMB GSTA1 H2AC8 H2BC21 H2BC5 HACD1 HGD HSPA14 HYAL1 ICAM2 ISX KDM1A KIF20A LAMP3 LGALS3 LIN28B LRRC37A3 MGST1 MLH1 MLKL MT1G MTMR4 MTRR MYD88 MYLK NAT10 NELFCD NFKB1 NINJ2 NME4 NOL11 ODAM OLFML1 OPN3 PAH PAICS PDE4C PECR PGK1 PGM1 PLEKHH2 PLOD2 PMP22 PPT1 PRC1 PRORP PROS1 PTGES3 PTTG1 RBKS RGS3 RHOBTB1 RNASET2 RNF8 RPL23 S100A10 SACK1D SEPHS2 SERPINA5 SERPINA6 SERPINA7 SERPIND1 SESN2 SGK1 SH3YL1 SKIC8 SLC15A4 SLC20A1 SLC38A5 SLC5A11 SLC5A9 SLC9B1 SNUPN SULT1A1 SUSD1 SUSD3 SYNC TCP11L1 TGM5 TLE1 TLE4 TMEM255A TMEM42 TP53RK TPI1 TPX2 TRNAU1AP TSPAN8 TUBA1C TUBB TUFT1 UBE2C UNC5B VLDLR VSNL1 XPOT ZFAND3 ZFP1 ZNF274 ZSWIM6

Column: 41598_2019_38528_MOESM3_ESM.xlsx-Gene_list_forGO-P19V
Caption: Supplementary Dataset For Figure 3
Genes (157): ABCB4 ACBD6 ACLY ACSL5 ACSS3 ADA AFP AHSG ANKRD13A ANKRD39 AOX1 ATP5MC1 ATP9A ATXN10 BCL2L12 BCL7C CCNB2 CDCA7L CDK5 CFB CHCHD1 CINP CNBP CNPY4 COMMD9 CYP4F2 DDB2 DEF8 DLK1 DSP EIF4E2 ELP1 EMC9 EXOSC4 FES FGL1 FRMD3 GADD45GIP1 GLRX2 GNB1L GPN2 H2BC9 HABP4 HACL1 HMGCR HOXA5 HSD17B10 ID1 ITIH2 KBTBD3 KIF9 KLHL18 KYNU LAMTOR5 LAP3 LSM7 LYRM4 MAD2L1BP MAN2A1 MANF MGST3 MRPL11 MRPL14 MRPL17 MRPL21 MRPL22 MRPL23 MRPL24 MRPL34 MRPL40 MRPL41 MRPL48 MRPL55 MRPL9 MRPS11 MRPS14 MRPS17 MRPS24 MT1F MT1G MT1X MYOM3 NAA38 NDUFA11 NDUFA2 NDUFB4 NDUFB7 NDUFB8 NDUFS3 NDUFS7 NDUFV3 NOP10 NOSIP NPRL2 NSD2 NTHL1 NUDT2 NUDT5 OSGEP PARL PCBD2 PCCB PCSK9 PDE6C PDGFRL PFDN2 PIK3AP1 PNPLA4 POLR1C POLR1H POLR2H PTPRF PTPRN2 PTRH2 R3HCC1 RANBP9 RPA3 RPAIN RPL14 RPL23 RUVBL2 SCD SELENOK SKIC8 SLC17A2 SLC2A1 SLC67A2 SNRPD2 SNRPF SRA1 STX10 SUCLG1 SUOX SUPT4H1 TESC TIMM8B TMEM167B TMEM216 TOMM7 TOX3 TRAPPC2L TRAPPC4 TRAPPC5 TREML4 TRIP4 TRMT112 TSPAN7 TTC12 TTC5 UGP2 UQCR11 UQCRQ UTP14A WEE1 YARS2 ZIM2 ZNF593

Column: 41598_2019_38528_MOESM3_ESM.xlsx-Gene_list_forGO-P20V
Caption: Supplementary Dataset For Figure 3
Genes (145): ACADM ACTL6A AKR7A3 ALX1 ANKRD39 ARFGAP3 ARL5A ARR3 ATP13A4 ATP5PF AZI2 BCL10 C1D CACNA1G CAPN15 CD14 CDC14C CDKN1B CENPK CETN3 CHMP5 CHUK CIAO2A CMKLR2 COX6C CPOX CRY1 CUL1 CYP51A1 DBR1 DEPDC1B DIO3 DPM1 DUSP7 EEF1A1 EIF1B EIF2AK4 EIF3M EMC2 EPCAM ESD FUBP3 GNGT1 GOLPH3 GRAMD2A GSPT1 HHLA2 HLA-F HSPE1 IFNA10 ISOC1 KIAA1191 KLHL40 LFNG LILRA2 LILRB2 LRRC52 LSM5 MATN3 MBIP MED4 MEIS3 MICU2 MINPP1 MLC1 MRPL19 MRPL50 MRPL9 MYL12A NAF1 NCKAP1 NCOR2 NDUFA5 NELFA NFE2L3 NIP7 NIPSNAP3A NLRP5 NPTN OR2C1 OR2J2 PABPC5 PAH PANK3 PCDH8 PGRMC2 PM20D2 POC1B PPA1 PPIL1 PRRG2 PRTG PSMD11 PSPH RABGGTB RBM3 ROPN1 RPE65 RPL10L RPL5 RTN4 SACM1L SARAF SCG3 SCML2 SDHAF3 SDHD SEC24D SELENOP SEMA7A SI SLC22A3 SLC25A38 SLC25A43 SNRNP200 SOAT1 SOCS6 SP2 SPAG7 SRP9 SUCLA2 SUMO4 SYCN TEX12 TF THOC7 TMED7 TMEM14B TMEM14C TMEM167B TMEM61 TMEM69 TOX3 TREML4 TSPYL4 TUBE1 UBE2D1 UGT2A3 VPS4B WNT8B XBP1 YEATS4 YIPF4 ZNF674 ZNF80

Column: 41598_2019_38528_MOESM3_ESM.xlsx-Gene_list_forGO-P21V
Caption: Supplementary Dataset For Figure 3
Genes (162): ACAA2 ACADSB ACOT9 ACSL5 ADH6 AGT AKR1B10 AKR1C2 AKR1C3 ALDH1A1 ALDH1L1 AMPD3 ANTXR2 APOC3 ASB2 ASRGL1 ATP9A AURKA AXL BCL2A1 BEAN1 BIRC3 BMAL2 BMP6 CAV1 CAV2 CCR7 CD14 CD3D CD93 CDKN2B CEBPA COQ8A CORO2B CPB2 CTSS CXCL8 CXCR4 CYP4F11 DDC DLG3 EDEM1 EHD4 EMP1 EPHX4 ESAM ETS1 FAM3B FCER1G FGG FRMD5 FXYD5 G0S2 GEM GINS1 GJB2 GPAM GPRC5A GRAMD1C GRB10 GULP1 HADH HAMP HGD HMGB2 HSD17B4 HTN3 IDH1 IL11 IL23A IRF6 ITGA10 JCAD KLRC3 KRT19 KRT37 LCK LIPG LOXL2 LRRC8D MAT1A MCM3 MECOM MLKL MLLT11 MMP1 MMP10 MMP3 MT1F MT1X MYEOV NAV3 NDE1 NINJ2 NR1H4 NRP1 ORM1 ORM2 OSBPL10 OSGIN1 OTUB2 PAEP PAQR5 PDE2A PDLIM4 PDP1 PHGDH PIR PKIB PLAT PLAU PLAUR PROM1 PTHLH QPRT RAB3B RASAL2 RBMS2 RBP1 RHBDF2 RIPPLY3 RPA3 S100A10 SELENOP SEPHS2 SERPINB2 SH3PXD2B SLC16A10 SLC25A20 SLC25A38 SLC2A1 SLC2A9 SLC47A1 SLC5A11 SLC5A9 SPINT1 STK10 SULT1A1 SULT1A2 SVIL TAGLN3 TESC TFF1 TFPI2 TGM2 TIE1 TOMM34 TOP2A TPBG TRIP4 TTC9 TUBA1A TUBAL3 TUBB TUBB2B TUBB6 TYMS UBASH3B VGLL3 WDSUB1 ZNF804A ZWINT

Column: 41598_2019_38528_MOESM3_ESM.xlsx-Gene_list_forGO-P22V
Caption: Supplementary Dataset For Figure 3
Genes (161): ABCF1 ABCF2 ACOT9 ACTR5 ADPGK AFG3L2 AHSA1 AIFM1 AKT1 ANAPC5 ANXA2 ARIH2 ATIC ATP5F1A ATP5F1B ATP5MC1 ATP5PO ATP6V1E1 BCAP31 BMS1 BPNT1 CCDC110 CCDC57 CCT3 CCT7 CDK5RAP1 CHKA CKAP5 CLPTM1L COPS7A COPS7B CPNE1 DCTN5 DDX1 DDX47 DFFB DHRS1 DNAJC5 DNAJC7 EIF2AK1 EIF2B4 ERAP1 ERCC3 ERGIC3 EXOSC8 FAM120B FAM32A FARSB FASTKD5 GFOD2 GLOD4 GNG4 GNPDA1 GRIPAP1 GTF2H4 HABP4 HACD1 HARS2 HNRNPM HSP90AB1 HTR2B ILKAP ISG15 ITGB3BP JRKL KARS1 KDM1A KLHL14 LAPTM4B LPCAT1 LTO1 MAOB MAPRE1 MCM3 MED24 METTL17 MKRN1 MRPS15 MRPS9 NASP NAT10 NDUFA1 NDUFB1 NDUFS2 NECAP2 NGRN NOL11 NT5DC3 NUP93 P4HA2 PAQR6 PARL PARN PDE6C PDHA1 PEX11B PIGS PIGU PLEKHB2 POLR1C PRC1 PRPF3 PSAP PSMB7 PSMC5 PSTPIP1 PTGES3 QDPR RAB2B RARS1 RBM4 RBX1 RNPEP RPL14 RPN1 RPUSD2 RUFY1 RWDD1 S100A10 SAMM50 SCRN1 SEMA6A SERPIND1 SIN3A SIPA1L3 SLC25A38 SLC25A5 SNRNP200 SP140L SRP54 SRP68 SRPRB SSRP1 STRADA STRIP1 SUPT4H1 SYCP3 TAF4 TF TGM5 TMBIM6 TNFSF14 TNPO3 TOX3 TPD52L2 TRAFD1 TRIP4 U2AF1 UBA1 UBFD1 UTP4 WDR46 WDR91 WDSUB1 WHR1 YEATS4 YKT6 ZFP1 ZMAT2 ZNF750 ZNF875

Column: 41598_2019_38528_MOESM3_ESM.xlsx-Gene_list_forGO-P23V
Caption: Supplementary Dataset For Figure 3
Genes (159): AARSD1 APOH AQP3 ATIC ATP6V1G1 ATXN10 AURKA AVEN BACE1 BRAP BRIX1 BTN2A2 BZW2 C1QBP CBX7 CCNH CDK4 CENPV CLDN19 COQ2 COQ3 COX19 CREB3L4 CYB5A CYP1A1 DDB2 DDX10 DEF8 DHODH DHX33 DLGAP5 EIF1 ELK4 EREG EXOSC8 F2RL1 FOSL1 FOXO3 FRAT1 FXN GAR1 GLIPR1 GLT8D1 GNL2 GNPAT GNPDA1 GPX8 GSPT1 GTPBP4 H3-3B HECA HKDC1 HLA-E HYAL1 ICE1 IFT20 IL17RB IL4R INTS3 KANK1 KIN KLC4 KRCC1 LAIR2 LANCL2 LAP3 LIMS2 LONRF3 LRP11 METTL27 MIPEP MRPL15 MRPL47 MRPL58 MRPL9 MT1F MT1G MT1M MT1X MTHFD1L MXD4 NANOS1 NAT10 NOCT NOL11 NOL6 NOLC1 NOM1 NOP16 NSMCE4A NUP155 OPN3 PAG1 PAK1IP1 PDCD2L PDE4C PDHA1 PFDN2 PIGP PLAT PLD6 PMM1 POLR1C PSMD7 PUM3 RARS1 RCL1 RIOK1 RNF145 RPL14 RPL22L1 RUFY1 SAA4 SCFD2 SCO1 SERPINB1 SERPINB2 SERPINB9 SGK2 SLC16A10 SLC20A1 SLC2A10 SNRPF SNX8 SRP68 SRSF7 SSBP1 STX3 SUB1 SUSD3 SUSD6 TBC1D5 TF TFB2M TIGD2 TMEM139 TMEM9 TNFSF14 TOMM5 TP53INP1 TRIM24 TRIM5 TST TTC4 UBFD1 UBIAD1 UTP15 UTP18 UTP4 WBP1 WDR35 WDR4 WDR46 WHRN WIPI2 YPEL1 YPEL3 YRDC ZCCHC24

Column: 41598_2019_38528_MOESM3_ESM.xlsx-Gene_list_forGO-P24V
Caption: Supplementary Dataset For Figure 3
Genes (146): AANAT ABCB9 ACSM1 AFP AGT AHSA1 AIRE ALPG AMH ANKRD24 APOC4 ARHGAP23 ARMC5 ARVCF BCL10 CAPN6 CARMIL3 CCDC28B CCDC6 CCDC63 CCL21 CCL5 CD37 CD79B CDKL5 CELA1 CHRNA2 CRY1 CRYBB2 DEPDC4 DIO3 DSPP DUOXA2 EEF1A1 EGFL7 ELK4 FBXO44 FGF6 FRS3 FUZ GAL3ST2 GARIN4 GCNT7 GFRA2 GNRH2 GRHL3 GRIP1 GTSF1L HAND2 HEYL HHAT HSPA6 HTN3 HTR7 HTRA3 IDH1 IFNA1 IFNW1 IL20 IL34 ITGA5 ITGAX ITPKB IVD JPH2 JSRP1 KCNIP3 KLHL40 LTB MAG MAP3K10 MORN1 MUC2 NACC1 NCCRP1 NCOR2 NKX6-1 NNAT NOXO1 NPY1R NR1D1 NRK NTAQ1 NYX OR2C1 OXGR1 PAH PANK3 PCDH1 PNPLA5 PRDM7 PRDM8 PROKR2 PRSS55 PSD PTCRA RAD51D RAMP1 RARS1 RHPN1 ROPN1 S100A10 SCML2 SCYL3 SELPLG SERPINA7 SERPINB2 SIGLEC8 SLC12A1 SLC47A2 SLC4A1 SLC9A3 SLITRK5 SNAPC1 SP2 SPTBN5 ST14 SYCP3 SYT7 TAOK3 TCF15 TDRD10 TECRL TG TGM5 THBS4 TLCD3B TMEM255A TMEM61 TPPP3 TREML4 TRIM5 TTC16 TUT1 ULBP2 UNC13A USP3 VWA3A WAS ZCCHC24 ZFP1 ZFP82 ZNF366 ZNF565 ZNHIT2 ZSCAN26

Column: 41598_2019_38528_MOESM3_ESM.xlsx-Gene_list_forGO-P25V
Caption: Supplementary Dataset For Figure 3
Genes (165): ACBD4 ACTN4 AFP AGAP1 AGMAT AGT AHSA1 AKAP1 AKT1 ALDH3A2 ALG5 AMMECR1L AMOTL2 APOC2 APOC3 ARHGAP35 ARHGEF11 ARL2BP ATP6V0A2 ATXN2L BACE1 BAG4 BAZ2A BCL2L11 BEX1 CADPS2 CAGE1 CALCOCO1 CALM3 CALR CAPN15 CAPNS1 CAPZB CAT CEP104 CEP76 CKMT2 CMIP COL2A1 COPS7A COQ10A CPB2 CSTA CTNND1 CXXC5 CYP3A7 DCBLD1 DCTN1 DDX17 DDX47 DGAT2 DHX9 DIAPH1 DNAJB9 EIF4G2 ELP1 EML5 ENPP2 ERAP1 ETV5 EXT1 FAM107B GBF1 GNAI2 GNG4 GOLGA2 GPX3 GRIPAP1 GSE1 GTSF1L GULP1 GXYLT2 HABP4 HKDC1 HOXA3 ICE1 IFRD1 IGF2BP2 IL17D IL1R1 IL32 IWS1 JUP KDM5C KLC4 KLHL14 KPNB1 KRTAP4-3 LDB1 LPCAT3 LPGAT1 LRRC61 LSM14B MAGEB18 MECOM MED18 MFSD11 MLEC MLLT6 NDUFS1 NFKB1 NIPSNAP1 NOTUM NUMA1 OAF OSTC PAH PCCB PCDH8 PGM1 PIGL PLIN2 PPT1 PROM1 PTPA PTPN18 PTPRU PTRH2 RAD23A RANBP9 RASSF6 REST RHBDD1 RPN1 RPRD2 RSL1D1 S100A10 SACM1L SCAMP2 SELENOK SERPINA5 SERPINA7 SERPINB1 SERPINB9 SHROOM2 SLC31A1 SLC4A1AP SSRP1 STYX SULF2 SUOX SUPT16H TAOK1 TESC TF TIMD4 TMEM217 TMEM9 TPST1 TREML4 TTC4 UBA1 UBAP2L UBE2Z UHMK1 VASP VIL1 WBP1 YARS2 ZBTB8A ZC3H18 ZFP82 ZFR ZNF182 ZNF641

Column: 41598_2019_38528_MOESM3_ESM.xlsx-Gene_list_forGO-P26V
Caption: Supplementary Dataset For Figure 3
Genes (147): AANAT ANOS1 APOL4 ARL14 ASIP ATAD3C ATP2B3 BEND6 BEX5 BLID CAMK2B CASQ1 CATSPERD CDC14C CDH13 CELF4 CFAP52 CLMP CLPS CNTN6 COL6A5 CORO7 CRYGA CTNNA2 CXCL11 CYP11A1 DCAF4L2 DCLK3 DIRAS3 DSCAML1 EFCAB5 ENPP5 ENTHD1 ERVFRD-1 EYA1 FAM186A FOSB GADD45G GALNT3 GFRA3 GGTA1 GNGT1 GPR25 GRIA3 GUCY2D GULP1 H2AC15 H2BC13 H2BC3 HCRT HDX HHAT HMCN1 HMGB4 HORMAD1 HPSE IFNA2 IFNA5 IFNA8 IL15 IL33 IL4 INSL5 IQCF2 IQCH IRX4 ITGB1BP2 KCND2 KCNE1 KCNH7 KCNJ13 KRT36 KRTAP1-3 KRTAP9-3 LAMA1 LCA5L LHFPL3 LHX8 LONRF2 LRGUK LRRC63 LSP1 LUM LYZL6 MAGEB6 MAP3K10 MBOAT1 MDFIC MEIS3 MT1X NCOR2 NKX6-1 NPL OPRD1 OTOS OXT PCDHA6 PCDHB10 PDE6C PDZRN4 PIK3CG PLA2G2E PLD5 PPEF2 PRKAG3 PSG5 PXT1 RAMP1 RAPGEFL1 RASGEF1B RFPL2 RFTN1 RGS7BP RSPO2 S100A10 S1PR3 SAMD12 SEMA3D SLC22A24 SLCO1B1 SLITRK3 SPZ1 SRL SYCP2L TAAR9 TAOK3 TBX22 TDRD6 TDRD9 TIGIT TMEM121B TMEM163 TOX2 TWIST2 UGT8 USH2A VGLL2 WDR17 WDR49 WDR87 WIPF3 ZFP57 ZNF141 ZNF208 ZNF423 ZNF560 ZNF750

Column: 41598_2019_38528_MOESM3_ESM.xlsx-Gene_list_forGO-P27V
Caption: Supplementary Dataset For Figure 3
Genes (155): ABCD2 ACO1 ADORA2B AFP AGR3 AMIGO2 ANXA2 APOC3 AQP11 ARID5B ASAP2 ATOH8 ATP6V0D2 AURKA BEND6 BTG4 C1GALT1 CALML4 CCN2 CCNB2 CD55 CEACAM1 CEMIP CHI3L2 CKM CLK3 COBL CPVL CSF1 CSGALNACT1 CSMD3 CSTB CTHRC1 CYB5A CYP3A7 DDX47 DISC1 DUSP5 DUSP6 EIF1 EIF1AX ELP1 EPHA2 FAM234B FBXO34 FCER1G FGF18 FGG FILIP1L FLRT3 FOXP1 FRAT1 FRAT2 FRMD5 GABRG1 GDF15 GNG5 GPX8 GRAMD1A GRB10 GSTA1 H2BC9 HABP4 HACL1 HMGB2 HTN3 HTRA4 IER3 IFITM2 IGFBP1 IGFBP7 IL12B ITGA10 ITGB5 ITPRIP KCNJ10 KCNJ2 KCNJ9 KIF2C KLHDC1 KRT19 KRT23 LFNG LGALS1 LIF LIMK2 LIMS2 LPAR6 LPCAT2 LRRC52 MAFF MAOB MAT1A MGST1 MMD MYLK NR0B2 OSBPL10 OSTC PITX2 PPP2R5A PPT1 PRC1 PTRH2 RACGAP1 RASD1 RHBDD1 RIMS3 RSPRY1 S100A10 SAT1 SCNN1A SCRN1 SEC11C SEMA6A SERPINB2 SGK1 SLC22A7 SLC25A20 SLC2A1 SLC2A3 SLC30A10 SLC40A1 SPIC SPRY1 SPRY4 SQSTM1 STK39 SUSD1 TAAR9 TANC1 TDP2 TESC TFB1M TFB2M TGFB1I1 TGIF1 TGM2 TIMP3 TOP2A TPX2 TUBA1B TUBB TUBB6 UBALD2 UGP2 UGT2A3 ULBP1 VASP VCAN WIPI1 WNT7B WSB2 YARS2 ZCCHC24

Column: 41598_2019_38528_MOESM3_ESM.xlsx-Gene_list_forGO-P28V
Caption: Supplementary Dataset For Figure 3
Genes (167): ABCG2 ABHD2 ACAA2 ACSL5 ADCY9 ADH4 AGR2 AGT AHRR ALDH3A1 AMOTL2 AQP3 ASB2 ATOH8 ATP11A ATP6V0E2 BIK BIRC3 BMF CCR7 CDH12 CEBPA CEBPG CEMIP COBL COLEC12 CPT1A CREB3L4 CTNNA1 CTSS CYB5A CYP1A1 CYP1B1 CYP4F2 DBI DLK1 DLK2 DOCK8 DSP EDEM1 EHD4 ETFB EVA1B EXOSC8 FOXA1 FRMD3 GAD1 GALNT10 GALNT2 GCOM1 GMNN GNAI1 GPX8 GRK5 GSE1 H2BC5 HABP4 HACD1 HBEGF HHAT HKDC1 HNF1B HSDL2 HSPA12A IDH1 IFI27 IFNLR1 IL17RB IL1R1 IL1R2 INPP5F IRF9 ITIH2 KCNJ10 LFNG LIM2 LIPH LMCD1 LOXL2 LOXL3 LPCAT2 LPXN LRP11 LRP1B LRRC1 LRRC25 LRRC8D LRRN4 LSP1 LUM MAP3K8 MAP4K4 MBL2 MBP MCM3 MLPH MT1G MUC13 MYOF NDE1 NKAIN1 NPM1 NQO1 NRP1 OPN3 ORM1 ORM2 OSBPL10 OSTC OTUB2 PAG1 PAQR9 PCSK9 PDE6C PDLIM2 PDP1 PHGDH PLD6 PLPP5 PSTPIP1 RAB33A RAMP1 RASSF4 RCAN1 RGMB RGS10 RGS20 RHOU RPL23 SASH1 SEC11C SEC14L4 SEPHS2 SERGEF SERPINB2 SERTAD2 SKIC8 SLC16A10 SLC25A33 SLC25A5 SLC2A8 SLC51B SLC6A6 SORBS2 SOS1 SUSD3 TAOK3 TESC TF TLE4 TMBIM4 TMEM41A TMEM97 TMPRSS2 TNNC1 TNS3 TPRA1 TRIM24 UBASH3B USP3 VIL1 WDSUB1 WNT11 XPOT ZNF182 ZNF423 ZNF608

Column: 41598_2019_38528_MOESM3_ESM.xlsx-Gene_list_forGO-P29V
Caption: Supplementary Dataset For Figure 3
Genes (164): ACAT2 ACSS2 ADAR AHSA1 AKR1B10 ALDOA AMDHD1 AMOTL2 ANXA9 APOC3 APOL6 C1S C4BPB CAPN3 CCL5 CETN3 CMPK2 COQ8A CPB2 CSGALNACT1 CXCL8 CYP3A7 CYP4F2 CYP51A1 DDX60 DHX58 DIO1 DNAJB1 DOK6 EDEM1 EEF1A1 EHD4 EIF2AK2 ELOVL5 EPB41L2 EPSTI1 F9 FAM3B FARS2 FBXO34 FDFT1 FDPS FGFR1 FGG FMNL2 FOSB FOXA1 GAD1 GALNT2 GBF1 GBP1 GCH1 GMDS GNPDA1 GULP1 GZMA H2BC21 HABP4 HBEGF HELZ2 HERC5 HERC6 HMGCR IDH1 IDI1 IFI27 IFI35 IFI44 IFI6 IFIH1 IFIT1 IFIT2 IFIT3 IFIT5 IFITM1 IL17B IL21R INO80 INSL5 IRF9 ISG15 ISG20 KRT17 LAP3 LIN28B LIPA LIPG LUM MAP4K2 MARCKSL1 MCM3 MGST1 MRPS9 MSMO1 MTHFD1L MTMR4 MX1 MYC MYO19 NCF2 NEURL2 NSDHL OAS1 OAS2 OAS3 OASL PAH PARP14 PARP9 PDE6C PDHA1 PIGL PIK3AP1 PLAAT4 PLSCR1 PTRH2 RETNLB RIGI RND1 RNF213 RRAGC RSAD2 RTP4 S100A10 SAMD9 SCD SEC13 SELENOK SEPHS2 SERPINA7 SERPINB1 SERPINB2 SLC30A1 SLC40A1 SLC71A1 SP110 SP140L SPIC SQLE SQSTM1 SRSF2 SRSF7 SRXN1 STAT1 SUOX SUSD3 TBC1D5 TDRD7 TESC TF TFF1 TGM2 TMEM97 TNFSF14 TRIM24 TWIST2 TXNRD1 UBC UBD WDR4 WFS1 XBP1 ZNF274 ZNFX1
